Gene lists read by software from the paper's tables and supplementary files (Rummagene). Names were converted to human gene symbols, whatever the organism studied; row order is not kept.

Genes (10): CS, HMGCR, DGAT1, LPL, CYP7A1, MDH2, LIPE, SREBF1, G6PC1, FAS
Column: mmc2.docx-0-Target_gene
Caption: Multimedia component 2

Paper: PMC10658394
